Paper: PMC8079676
Source: Rummagene, which extracts columns of genes from supplementary tables. Genes are given as human symbols even where the study used another organism, and not in the table's order.

Column: 41598_2021_Article_88694.nxml--Gene
Caption: that FAM107A, IGLL1, SELE and T stage were independent prognostic factors of LUSC (Table **4**)  Cox proportional hazards model analysis of prognostic factorsHRFAM107AIGLL1SELEPIGRADH1BTMN
Genes (6): FAM107A, TLR10, SELE, CD22, IGLL1, PIGR

Column: 41598_2021_Article_88694.nxml--Variables
Caption: that FAM107A, IGLL1, SELE and T stage were independent prognostic factors of LUSC (Table **4**)  Cox proportional hazards model analysis of prognostic factorsHRFAM107AIGLL1SELEPIGRADH1BTMN
Genes (7): SELE, HR, TBXT, IGLL1, ADH1B, FAM107A, PIGR
